Source: Rummagene, which extracts columns of genes from supplementary tables. Genes are given as human symbols even where the study used another organism, and not in the table's order.

Genes (6): KRT1, KRT3, KRT4, KRT5, KRT7, KRT9
Column: pone.0360652.s002.xlsx-Knowledge_Frequencies-Item

Paper: PMC13722163
